Gene lists read by software from the paper's tables and supplementary files (Rummagene). Names were converted to human gene symbols, whatever the organism studied; row order is not kept.

Genes (7): CD27 CD38 CD80 CR2 FAS FCER2 TFRC
Column: EJI-55-e202451437-s001.pdf-4-IgD

Genes (11): CD14 CD19 CD22 CD24 CD27 CD38 CR2 CXCR5 FAS FCER2 TFRC
Column: EJI-55-e202451437-s001.pdf-10-Antibody

Paper: PMC11914861
